Source: Rummagene, which extracts columns of genes from supplementary tables. Genes are given as human symbols even where the study used another organism, and not in the table's order.

Genes (30): ABHD12B, BAMBI, CENPA, COA5, CRACR2A, EIF3M, FAM234A, GRB7, KCNQ5, KLF8, KRT7, MAST4, OCLN, OPTN, PLEKHM2, PMP22, RHBDL3, RSPO4, SIGIRR, SIT1, SLC25A41, SLC26A8, SLC6A13, SSX7, STXBP6, TECR, TMEM171, TTLL7, ZFAND4, ZFP36L2
Column: fcell-10-987740.nxml--Upregulated_genes
Caption: of them 75 DEGs were common between male and female placenta DEGs (Figure 6B; **Table 3**)  Top 20 upregulated genes in male and female preterm placenta with top 15 common DEGsGenesRAPGEF4IQCA1LRRC49AGR2TAC3C8orf31LCN2TRG-AS1DMC1XAGE1BXAGE1ASLC28A2ALDH1A1SNAR-HPLA2G4CLTFCHI3L1SLC43A3LINC01116HENMT1

Genes (16): AGR2, ALDH1A1, CHI3L1, DMC1, DRC11, HENMT1, LCN2, LRRC49, LTF, PLA2G4C, RAPGEF4, SLC28A2, SLC43A3, TAC3, XAGE1A, XAGE1B
Column: fcell-10-987740.nxml--Unnamed_3

Genes (16): CCDC141, CPA1, CXCL10, CXCL9, EIF4EBP3, F10, GZMB, KNG1, MKRN2OS, MT1G, MT1M, NCAM2, RASA4B, REN, RHBDL2, STAC3
Column: fcell-10-987740.nxml--Male_placenta

Paper: PMC9638416
